Paper: PMC2227948
Gene lists read by software from the paper's tables and supplementary files (Rummagene). Names were converted to human gene symbols, whatever the organism studied; row order is not kept.

Column: 1755-8794-1-2-S1.xls-Sheet1-Unnamed_8
Caption: A list of genes at **1**  Additional file 1List of genes at 1.5 fold differential expression from microarray data. The data provided represents that complete list of statistically significant genes from the microarray analysis, which show differential expression at a 1.5 fold cut-off  Click here for file
Genes (309): CPEB3 KIAA0040 SBF1 CYP2J2 OASL UPP1 PRDM9 ELF3 ZNF217 FUT4 CRYM ARID5A ANXA11 EVI5 HYAL1 PTPA AGRN LGALS3BP TBC1D17 ADAMTS16 TENT4B DNAJC3 MYOZ3 AGAP3 FES AVPR2 ZNF770 CMTM6 HACD1 ACAT2 C1R COL27A1 IMP4 CPNE5 LGALS3 DDX3Y HNF1B RRM2 ASB14 CCR6 SYNJ2 EHMT1 MYO1D DYNC2I2 PRUNE2 ENPP2 ZFY LSR CDK13 MYH9 CASK DNAJB11 BCL2L14 SLC23A2 MT2A PRKAG3 DUSP4 SETBP1 FA2H PILRB ZNF41 SLC26A7 ACAP3 NLRC5 ELP5 U2SURP SNX22 GGNBP2 PDE4A HLA-DRA SHTN1 GALNT12 HCFC1R1 FDFT1 ZBTB10 SEMA6A SLC12A4 ACY3 VIPR1 COTL1 PRICKLE1 PARP12 UBA52 TLE3 ADAM19 TIMM50 ZNF445 DLGAP3 FBXO16 HAVCR2 PYROXD2 RNPEP LGALSL GLCE CRTAP NAP1L1 ZNF239 PIK3R1 BBX SYTL3 BCL2L11 KDM5D CTSZ GEM EGLN3 PPP1CB SIAE LY6E FUCA1 CPA2 GIMAP5 NEUROD2 RP2 PCNX4 COL9A3 ZNF587 LIMS1 SLC25A20 SPATS2L SCARB2 GARNL3 UBR7 HEBP2 BCAT1 DAPK2 CMTM1 CCDC198 SLC16A9 RPP21 AUTS2 LGI3 TCL1A MNX1 PDE4B CXCR4 PUDP ITGAL DOCK9 GBP1 BID ARHGAP6 ARFGEF3 VANGL1 DZANK1 DAO SPN KLHL5 KIF21A CAPG CLPTM1 TINAG SORBS2 P3H2 ZNF215 TCF7L2 CHST11 PTK7 GBP3 IGLL1 HECW2 SPATC1L DIAPH3 PTPRCAP FAM89B EIF1AY RPS7 SELL GCSAM AGER SERPINB1 FAM234B MT1F FXYD2 PLXNA4 CYBRD1 HS2ST1 PER3 LAMP3 TRAF3 TMEM184B RIT1 ANKH OXER1 RPS4Y1 INSR OMA1 H2AC6 RPS14 CXXC5 IL10 GHRHR SHB DEFB118 FAM53B LAPTM4B GFI1 SFXN3 HSPB1 CNNM3 IGSF8 APOL1 MIF CWC27 CPXM1 PTER SEMA3B FKBP1A USE1 SERINC2 USP9Y RYR1 CAMK1 NAB1 RPA1 ITGB2 HLA-G BPGM RPL7 CARD6 USPL1 CXCL10 TNFSF13 MAPK13 PSTPIP1 FSTL1 HOXB4 SELENOO DACT1 PLA2G15 TRIM73 ARFGAP2 KCNS3 XCL1 SERPINB9 SGK3 ADA2 UBE2O CLIC6 GPR160 CD9 CARMIL1 VIM KRTAP4-9 MRPS25 CLYBL TCN2 RAC1 CCND3 ZNF622 FLNA PLEKHA1 ACTN1 AKIRIN2 NPAS2 TNFSF15 CEACAM5 CD28 PASK RASA1 GPR146 COL19A1 WDR91 CD151 ZPBP2 G3BP2 TNFRSF19 TTN HR IL6R BEX2 REG1B ZNF280B ENG CPEB2 CAMP STC2 RGS3 TATDN1 BEX3 USP46 ATP5IF1 IFI27 CD83 GALNT2 TEX14 SMARCA2 ZNF14 GPR174 H1-3 MSL3 ANOS1 CCR1 RAP1A AMPD3 ZEB1 RNF152 AHSG GDF2 CDK14 OSR2 CCP110 ABLIM1 CLEC2D ZNF222 NRGN PXDC1 IMMP2L ATP1B1 CDC5L

Column: 1755-8794-1-2-S1.xls-Sheet1-Unnamed_10
Genes (267): ABLIM1 GARNL3 RGS3 DEFB118 USP46 PARP9 UPP1 TLE3 DIAPH3 ZPBP2 CALML4 SIAE SLC16A9 CASK USP9Y ADAMTS16 LIX1 HAVCR2 SHB LGALS3BP CTSZ CARMIL1 CCR1 DDX3Y HCFC1R1 DAO COL27A1 TFDP3 TM4SF19 USPL1 SEMA4A SYNJ2 DACT1 CXCL10 ACAP3 PCNX4 RNF152 GBP3 CAMSAP2 HNF1B CCDC198 PRDM9 ZNF622 ORMDL1 APOL1 FES PDE4B CPEB2 UBR7 RP2 TNFSF15 ARID5A ANKH PPP1CB KDM5D PTER FAM53B VIPR1 MTARC2 PIK3R1 DLG4 PDE4A SBF1 FSTL1 GBP1 KCNS3 INAVA RPA1 GFI1 FBXO16 RIT1 HSPB1 IL10 ACTN1 CWC27 PILRB DAPK2 ADA2 GHRHR BCL2L14 H1-3 FXYD2 BEX3 CDK14 SHTN1 TNFSF13 TINAG ARHGAP6 SFXN3 CHST11 SLC26A7 SNX22 ADAM19 CD9 SERPINB9 LSR CHD9 DZANK1 CLPTM1 DNMBP AHSG ZBTB10 CYBRD1 HYAL1 CLEC2D SAMD9 IGLL1 PSTPIP1 PASK SPN CD28 CD151 COL9A3 MIF PRICKLE1 NAB1 RPP21 STC2 SPATC1L CENPU SMARCA2 ANO10 TNFRSF19 SEMA3B RNPEP PXDC1 BID ZNF217 ANXA11 BEND5 FLNA CAMP PTK7 CPEB3 DOCK9 HS2ST1 NRGN PIEZO2 KIF21A ACY3 CPA2 GDF2 RPS4Y1 BPGM PYROXD2 ERICH5 MYOZ3 ZFY FA2H MAPK13 FKBP1A MRPS25 LAMP3 LGI3 VIM ZNF280B GALNT2 ZEB1 IGSF8 IMMP2L BAIAP2L1 ENG TBC1D17 TCL1A GCSAM RAP1A LY6E ANKRD29 PARP12 CXXC5 ZNF239 CLYBL CNNM3 RMDN2 RPS7 GPR146 ATP1B1 TMEM184B TTN SLC12A4 GPR174 PTPA ARFGEF3 RNF43 LAPTM4B HR PRKAG3 BCAT1 P3H2 MSL3 AUTS2 CEACAM5 DUSP23 GPR160 PER3 VANGL1 TASL LIMS1 SGK3 DUSP4 GGNBP2 C3 CRTAP RRM2 LGALS3 ATP5IF1 EGLN3 NPAS2 SELL CD83 EIF1AY AVPR2 MYH9 GEM NEUROD2 CCR6 MNX1 OSR2 CCND3 TCN2 GIMAP5 ANOS1 ZNF587 CIBAR2 KIAA0040 C3orf22 TEX14 CAMK1 XCL1 DYNC2I2 BEX2 CYP2J2 CXCR4 CRYM ITGB2 HOXB4 ENPP2 LRRC45 AGER FUCA1 AKR1B1 HLA-G ACTL8 AMPD3 CARD6 MT1F RASA1 ZNF215 HEBP2 SORBS2 OXER1 SERINC2 ZNF14 EHMT1 OASL PLA2G15 ELF3 CPXM1 SERPINB1 IFI27 HACD1 CLIC6 CPNE5 LRRC34 TNFSF12 PUDP FUT4

Column: 1755-8794-1-2.nxml--Common
Caption: arrays. TCF2, CXCL10, and FUT4 were all up regulated in the MS samples whereas CDC**5**  Relative Expression of Selected Genes by RT-qPCRTCF2CXCL10FUT4SERPIN B1CDC5LTNFRSF19HLA-DRA
Genes (27): DAPK2 AGAP3 P3H2 FA2H CAMK1 ZNF239 CD83 BAIAP2L1 SIAE EIF1AY ZNF770 PDE4A LAPTM4B ZFY AUTS2 DDX3Y SLC26A7 BEX3 ANOS1 BCAT1 TNFRSF19 RPS4Y1 GCHFR KRTAP4-9 USP9Y BCL2L14 KDM5D

Column: 1755-8794-1-2.nxml--Unnamed_0
Caption: arrays. TCF2, CXCL10, and FUT4 were all up regulated in the MS samples whereas CDC**5**  Relative Expression of Selected Genes by RT-qPCRTCF2CXCL10FUT4SERPIN B1CDC5LTNFRSF19HLA-DRA
Genes (6): HNF1B TNFRSF19 HLA-DRA CXCL10 CDC5L FUT4
